Source: Rummagene, which extracts columns of genes from supplementary tables. Genes are given as human symbols even where the study used another organism, and not in the table's order.

Genes (88): AGAP1 ALDH1A2 ANAPC4 ANXA3 AP3B1 ASTN2 BMP5 BTNL8 CAMK2B CCDC33 CHADL COG5 COL11A1 COL27A1 COLGALT2 CPSF6 CRADD DLGAP2 DOT1L DPEP1 DUS4L DYNC1I1 EP300 ERG FGF18 FILIP1 FRMD4A FSTL5 FTO GDF5 GLIS3 GLT8D1 GNL3 GSDMC H2BC4 HDAC9 HECW1 HFE IL11 ITIH1 JPH3 KCNIP4 KIAA1217 KIAA1755 KIF26B LCT LMX1B LRIG3 LTBP1 LTBP3 MAP2K6 MCF2L MPHOSPH9 NACA2 NF1 NFAT5 NKAIN1 NOD1 NT5DC2 PARD3B PCSK9 PLEC PPM1H PTPRG RAPH1 RBM6 RPRD2 RUNX2 SBNO1 SCUBE1 SH3BP2 SLBP SLC35D4 SLC39A8 SLC44A2 SMAD3 SMG6 SMO SRBD1 SUPT3H TGFA TGFB1 TGFBR3 TSKU UQCC1 USP8 WWP2 ZNF345
Column: Table_1.xls-Table_1-Unnamed_4
Caption: OA of the hand. Here, we provided all related information about these variants in **Supplementary Table 1**  Click here for additional data file

Genes (117): AGAP1 ALDH1A2 ANAPC4 ANXA3 AP3B1 ASTN2 BMP5 BTNL8 CAMK2B CCDC33 CDC5L CLDN23 COG5 COL11A1 COL27A1 COLGALT2 CPSF6 CRADD CSK DCDC1 DLGAP2 DNAH10 DOT1L DPEP1 DUS4L DYNC1I1 EP300 EQTN ERG FAM53A FGF18 FILIP1 FRMD4A FSTL5 FTO GDF5 GLIS3 GLT8D1 GNL3 GSDMC HDAC9 HECW1 HERC2 HFE HLA-DPA1 HLA-DPB1 IL11 ITIH1 JPH3 KAZN KCNIP4 KIAA1217 KIAA1755 KIF12 KIF26B LCT LMAN1L LMX1B LRIG3 LSMEM1 LTBP1 LTBP3 LURAP1L MAP2K6 MAPT MCF2L MLXIP MOB3B MPHOSPH9 MS4A13 NACA2 NCAM2 NDST4 NF1 NFAT5 NKAIN1 NOD1 NT5DC2 PARD3B PCSK9 PLA2G4A PLEC POGK POLR2M PPM1H PRDM2 PTPRG RAPH1 RBM6 RPRD2 RUNX2 RWDD2B SBNO1 SCUBE1 SH3BP2 SLBP SLC35D4 SLC39A8 SLC44A2 SMAD3 SMG6 SMO SPTBN2 SRBD1 SUPT3H TBX4 TGFA TGFB1 TGFBR3 TMEM129 TNC TOP6BL TSKU UQCC1 USP8 WWP2 ZNF345
Column: Table_4.xls-Sheet1-Unnamed_5
Caption: risk genes were included in the OA case–control gene expression dataset, as provided in **Supplementary Table 4**  Click here for additional data file

Genes (87): AGAP1 ALDH1A2 ANAPC4 ANXA3 ASTN2 BMP5 BTNL8 CAMK2B CCDC33 COG5 COL11A1 COL27A1 COLGALT2 CPSF6 CRADD DNAH10 DOT1L DPEP1 DUS4L DYNC1I1 EP300 ERG FGF18 FILIP1 FRMD4A FSTL5 FTO GDF5 GLIS3 GLT8D1 GNL3 GSDMC HDAC9 HECW1 HERC2 HFE HLA-DPA1 IL11 ITIH1 JPH3 KCNIP4 KIAA1217 KIAA1755 KIF26B LCT LMX1B LRIG3 LTBP1 LTBP3 MAP2K6 MAPT MCF2L MLXIP MPHOSPH9 NACA2 NF1 NFAT5 NKAIN1 NOD1 PARD3B PCSK9 PLEC PPM1H PTPRG RAPH1 RBM6 RFLNA RPRD2 RUNX2 SBNO1 SH3BP2 SLBP SLC35D4 SLC39A8 SLC44A2 SMAD3 SMG6 SMO SRBD1 SUPT3H TGFA TGFBR3 TNC TSKU UQCC1 USP8 WWP2
Column: Table_2.xls-Sheet1-Unnamed_11
Caption: the other 168 genetic variants are noncoding mutations. More detailed information is provided in **Supplementary Table 2**  Click here for additional data file

Genes (37): ANAPC4 ASTN2 CCDC33 COG5 CSK DOT1L DUS4L FAM53A GLIS3 HDAC9 HLA-DPA1 KAZN KCNIP4 KIF26B LCT LSMEM1 LTBP1 LURAP1L MAPT MPHOSPH9 NF1 NFAT5 PLEC PRDM2 RBM6 RUNX2 SLBP SLC35D4 SLC44A2 SMG6 SUPT3H TGFB1 TGFBR3 TNC UQCC1 WWP2 ZNF345
Column: fgene-10-00827.nxml--Gene
Caption: in OA cases compared with controls (P < 0.05/122 = 4.10E−04), as described in **Table 5**  Forty-four significantly differentially expressed osteoarthritis risk genesWWP2COG5MAPTLSMEM1ZNF345RBM6PRDM2HDAC9DUS4LHLA-DPA1LTBP1ANAPC4KCNIP4LCTDOT1LTMEM241UQCC1SMG6SLBPCCDC33RUNX2LURAP1LCSKGLIS3PLECSLC44A2TNCTGFBR3TGFB1NFAT5FAM53AKAZNNF1MPHOSPH9ASTN2KIF26BLINC01507SUPT3H

Genes (1135): AAGAB AAR2 AARS1 ABCA5 ABCA8 ABCA9 ABCB9 ABCG2 ABHD4 ABLIM1 ACACA ACBD4 ACP1 ACP7 ACSF3 ACSS2 ACTN3 ACY3 ADAMTSL4 ADAP2 ADCY4 ADCY9 ADCYAP1R1 ADD1 ADD2 ADGRG1 ADH5 ADHFE1 ADK AFM AGAP1 AGAP4 AGPS AGTR1 AHNAK AHSA1 AIF1 AKNA ALAS1 ALAS2 ALDH1A1 ALDH1A2 ALDOB ALLC ALX1 AMH AMPD3 AMY2B ANAPC4 ANGPT2 ANGPTL2 ANK2 ANKRA2 ANKRD53 ANKS1A ANKS1B ANKUB1 ANP32E ANXA3 ANXA9 AP1M2 AP3B1 AP3D1 AP5B1 APAF1 APBB1IP APC2 APOBEC3H APOLD1 APPL2 AQP10 AQP9 ARAF ARHGAP21 ARHGAP26 ARHGAP27 ARHGEF18 ARHGEF40 ARID3B ARK2N ARL10 ARL14EP ARL15 ARL17A ARL17B ARL2 ARL6IP4 ARNT ARPC5 ARRDC4 ARRDC5 AS3MT ASAP1 ASPN ASTN2 ATAT1 ATF6 ATG13 ATOH1 ATP2B1 ATP5PD ATP6V0E1 ATP6V1B1 ATP6V1G1 AXL B3GNT4 B3GNT5 BABAM2 BAG6 BANF1 BANK1 BAP1 BBS1 BCAP29 BCOR BEND7 BIRC2 BLCAP BLK BLMH BMAL1 BPGM BRCC3 BRMS1 BRSK1 BTBD8 BTN2A1 BTN3A1 BTN3A2 BTNL3 BTNL8 BTNL9 BUD23 C15orf61 C16orf82 C19orf38 C19orf47 C1QA C1orf54 C2CD2L C4orf17 C4orf33 C8orf33 C9orf78 CABIN1 CACTIN CALCOCO2 CALCR CAMKK2 CANX CAPN1 CARF CARMIL1 CARNS1 CASP8AP2 CATSPER1 CBARP CBFA2T3 CBLL1 CC2D2A CCDC116 CCDC117 CCDC124 CCDC134 CCDC149 CCDC54 CCDC62 CCDC70 CCDC92 CCDC97 CCL23 CCL3L3 CCNI2 CCR1 CCR6 CCR7 CCS CCSER2 CCT8 CD247 CD248 CD28 CD9 CDC37 CDC42EP2 CDC42SE1 CDC50A CDH4 CDK10 CDK2AP1 CDKN2D CDS2 CEACAM5 CENPH CENPM CEP250 CEP55 CERS2 CFAP251 CHADL CHAF1B CHMP1A CHPT1 CHTF8 CIMAP1A CIRBP CISD2 CKAP4 CKAP5 CLDN23 CLEC18A CLEC18C CNKSR3 CNST COG4 COG5 COL11A1 COL11A2 COL12A1 COL27A1 COLGALT2 COPS2 COQ10A COQ9 CORO1B COX5A CPLX2 CPLX3 CPNE1 CPNE7 CPSF6 CPSF7 CPXM1 CR1L CREBL2 CREG1 CRHR1 CRHR2 CRIPT CRLF3 CRYBB3 CRYBG3 CSK CSNK1E CTBP1 CTLA4 CTNNAL1 CTNNBL1 CTSB CTSF CTSH CTSK CTSS CTSV CTSW CUTA CXCL8 CXCR1 CXCR2 CYB5B CYBRD1 CYC1 CYFIP1 CYP11A1 CYP1A1 CYP20A1 CYP2D6 CYP2D7 CYP3A7 CYP4F3 CYREN DARS1 DBNDD1 DCAF10 DCAF5 DCAKD DCP1A DCTN4 DDIT3 DDX55 DDX56 DEF8 DENR DGAT1 DGKQ DHX38 DHX40 DIABLO DIS3 DLGAP5 DMAC2 DMTN DNAH1 DNAH10 DNAJA2 DNAJC21 DNAJC3 DNER DNM2 DNMT3A DOCK9 DOT1L DPP3 DRC4 DUOX2 DUS4L DUSP1 DYM DYNC1I1 DYNLRB1 E2F2 ECM1 ECSIT EDAR EDC3 EDEM2 EDEM3 EEF1AKMT3 EFEMP2 EHBP1L1 EIF1 EIF1B EIF2B1 EIF3K EIF4G1 EIF6 ELAVL2 ELF2 ENPEP ENSA EP300 EPB41L1 EPHA1 EPPK1 EPS8L1 ERCC1 ERCC5 ERG ERGIC3 ERI1 ERRFI1 ESAM ESF1 ETS2 EVI2A EVI2B EVL EXOSC6 EXT1 EYS F12 FABP3 FAM110B FAM117B FAM193A FAM216A FAM219B FAM24B FAM53A FAM89B FANCA FASTKD1 FASTKD4 FAXDC2 FBLN5 FBRSL1 FBXO11 FBXO25 FBXO7 FBXO9 FCRLA FDFT1 FECH FEM1C FERRY3 FGD1 FGF1 FGFBP2 FGFR3 FIBP FILIP1 FLII FMNL1 FNDC3A FOS FOSL1 FOXN2 FOXQ1 FRMD4A FRMD4B FTO FZD5 G6PD GALNT4 GAMT GARNL3 GATM GDF5 GET3 GFER GFUS GGCT GGT7 GHITM GID4 GID8 GLIS3 GLRX5 GLT8D1 GLUD1 GLYCTK GMPR GNL3 GNLY GOLM2 GOLPH3L GOSR2 GP1BA GPAA1 GPATCH4 GPR132 GPR146 GPR160 GPR19 GPR22 GPR87 GPRIN1 GPRIN3 GPSM3 GRIK1 GRINA GRK2 GRK4 GRM8 GSDMC GSDMD GSN GSTP1 GTF2F1 GTF2H3 GZMH GZMK H1-0 H1-2 H1-6 H2AC1 H2AC25 H2AC6 H2BC12 H2BC5 H3C1 H4C5 H4C8 HADHB HAGH HAUS3 HBB HBP1 HCAR3 HCRTR2 HDAC9 HDGF HDLBP HECW1 HEMK2 HEXIM2 HGH1 HIGD2A HIP1R HK3 HLA-DOA HLA-DOB HLA-DPA1 HLA-DPB1 HLA-DQA1 HLA-DQA2 HLA-DRB1 HLA-DRB5 HMGN1 HMGN4 HNRNPF HP HPD HSD17B8 HSDL2 HTATIP2 HYCC1 ICA1L ICAM1 IFRD1 IGFALS IK IL17C IL1B IL1RAP IL34 ILF3 IMMP1L IMP3 IMPG1 IPO11 IQCH IRAG1 IRF3 ISLR ISLR2 ITCH ITGA4 ITIH1 ITIH3 ITIH4 ITPR3 IZUMO4 JPH3 KANK2 KANSL1 KAT6A KCNB1 KCNB2 KCNJ6 KCNK7 KCTD3 KCTD7 KDM2B KDM4B KEAP1 KHDC4 KIAA1755 KIF12 KIF13A KLC2 KLF1 KLHDC2 KLHDC4 KLHL42 KLRC2 KMT5A KNTC1 KRI1 KRT2 KTN1 L3MBTL2 LDLRAP1 LEMD2 LETM1 LHX9 LIMK1 LIMS2 LIPA LIPE LITAF LMAN1L LMBRD1 LMX1B LONRF2 LONRF3 LOXL1 LRCH1 LRFN4 LRRC37A LRRC37A2 LRRC43 LRRN1 LRTOMT LSM7 LSMEM1 LTBP1 LTBP3 LTN1 LTV1 LURAP1L LY6H LYPLAL1 LYZ MAEL MAF1 MAGED2 MAK MAL MAL2 MAN1A1 MAN2A1 MAN2C1 MAP1LC3A MAP2K6 MAP3K11 MAP3K14 MAP3K19 MAP3K7CL MAPRE3 MAPT MARCO MASTL MAVS MBD6 MBOAT2 MBOAT7 MC1R MCF2L MCHR1 MCL1 MCM6 MCOLN1 MEGF6 MEI1 METTL15 MFHAS1 MGAT1 MGAT5 MIDN MIMS2 MINAR1 MITF MKX MLLT1 MLLT11 MLLT6 MLXIP MMP24 MMP24OS MPHOSPH10 MPHOSPH9 MPI MPP7 MPPED2 MPZ MPZL1 MROH1 MRPL11 MRPL28 MRPL37 MRPL4 MRPL42 MRPL9 MRPS21 MRPS35 MS4A1 MS4A14 MS4A15 MS4A6A MS4A7 MS4A8 MSRA MSRB2 MTCL2 MTMR11 MTMR9 MTRFR MTSS1 MUSTN1 MVB12B MYADM MYCL MYH7B MYO1B MYO6 MYRFL NAAA NAALADL1 NBEAL1 NBR1 NCAM1 NDST4 NDUFA3 NDUFA6 NEK4 NELFA NF1 NFAT5 NFKBIE NFS1 NHLRC4 NINJ2 NINL NISCH NKAIN1 NKRF NLE1 NLRP12 NLRP2 NME3 NMT1 NOB1 NOCT NPAS4 NPC1 NQO1 NRBP2 NSF NSMCE4A NT5DC2 NTN4 NUBPL NUCB2 NUDT1 NUMBL OCIAD2 ODR4 OGFOD2 OLFM1 OMG OPLAH OPN1SW OR2A14 OR2V1 OR5D13 ORM1 OSBP2 OSGIN2 OSTM1 OTUD1 P2RY1 P2RY11 PA2G4 PACS1 PAIP2 PAPPA PARD3B PARP10 PARS2 PATL2 PBRM1 PCBP2 PCM1 PCNX3 PCTP PCYOX1 PDCD4 PDE4A PDLIM7 PDPR PDSS1 PDZK1IP1 PEAK3 PEMT PEX5L PFN3 PHB1 PHC2 PHF20L1 PHF23 PHF7 PHLDB2 PHOSPHO2 PHYH PI3 PI4K2B PIEZO1 PIGS PIGU PIK3CG PIP4K2A PITPNM2 PLCG2 PLEC PLEKHJ1 PLEKHM1 PM20D2 POC1A POGK POLA2 POLN POLR2D POMT1 PPCDC PPIA PPIE PPM1D PPM1M PPP1CA PPP1R3B PRAG1 PRDM14 PRG4 PRKAR1A PRKAR2B PRKDC PRMT1 PRMT2IP PROCR PROX1 PROZ PRPF18 PRPF3 PRR15 PRRT1 PRX PSMD4 PSMG2 PTCHD3 PTGIS PTHLH PTP4A2 PTP4A3 PTPA PTPN13 PTPN9 PTPRG PTRHD1 PYROXD2 QPCT QTRT1 RAB11FIP4 RAB18 RAB25 RAB3D RAB3GAP1 RAB3IP RABAC1 RAC2 RAD23A RAD9A RAG1 RAMP3 RAP1GAP RAPH1 RASGRF1 RASL10B RASL11A RBM12 RBM14 RBM39 RCL1 RDM1 RFPL2 RFPL4A RFT1 RFX2 RFX3 RFX5 RGL1 RGL3 RGR RHOB RILPL2 RIN1 RIOK3 RMC1 RMP64 RNASE2 RNASEH2C RNF166 RNF182 RNF34 RNF4 RNF5 ROCK1 ROR2 RPIA RPL12 RPL13 RPL39L RPP25 RPRD2 RPS5 RPS6KA5 RPS6KB2 RRAGC RTN4 RUNX2 RWDD2B S1PR5 SACK1C SARDH SART1 SART3 SBK3 SBNO1 SCAMP1 SCAMP2 SCAMP5 SCAND1 SCN4B SCNM1 SCYL1 SELENBP1 SEMA3G SEMA4C SEMA7A SEMG1 SENP6 SEPSECS SERF1A SERINC2 SF3A2 SF3B2 SF3B3 SFMBT1 SGSM3 SH2D4B SH3BGR SH3BP2 SH3PXD2B SHARPIN SHFL SHISA7 SHLD3 SIAH2 SIMC1 SIRPB1 SIRT2 SLBP SLC17A3 SLC17A4 SLC25A13 SLC25A16 SLC25A17 SLC25A45 SLC26A4 SLC26A8 SLC29A1 SLC35D4 SLC36A4 SLC37A1 SLC39A4 SLC39A8 SLC44A2 SLC66A2 SLC7A10 SLC7A5 SLC9D1 SLCO3A1 SLPI SMAD3 SMARCA4 SMCHD1 SMCO2 SMDT1 SMIM1 SMIM24 SNAI1 SNAI3 SNN SNRNP35 SNRNP40 SNU13 SNUPN SNURF SNX24 SNX32 SOCS2 SORL1 SOX8 SPAG4 SPATA2L SPATA32 SPATA33 SPATC1 SPCS1 SPDEF SPDYC SPG7 SPIB SPIN2B SPIRE2 SPOCD1 SPOPL SPPL2A SPPL2B SPPL2C SRBD1 SRPK1 SRSF8 SSH3 ST13 ST3GAL2 ST8SIA2 STAB1 STAU1 STH STIMATE STK4 STMN1 STOML1 STPG3 SUGT1 SULF2 SUOX SUPT3H SURF2 SYK TACC3 TADA1 TADA3 TAF1 TAFA2 TAGLN2 TAP2 TAPBP TARS2 TAS2R40 TASL TBC1D10A TBC1D19 TBC1D25 TBX20 TCTN2 TEF TEFM TEK TESC TESK2 TFDP1 TFRC TGDS TGFA TGFB1 TGFBR2 TGFBR3 TGM2 THAP11 THBS2 TIMM29 TJP3 TLE3 TLK2 TLL1 TLR10 TLR4 TLR6 TM2D2 TMED2 TMED3 TMED6 TMEM129 TMEM217 TMEM40 TMEM43 TMEM59 TMOD1 TMPRSS12 TNC TNFSF13B TNFSF15 TNKS TNNT1 TPGS2 TREM1 TRIM32 TRIM38 TRNT1 TROAP TRPC4AP TRPM7 TSEN34 TSGA10IP TSKU TSLIG3A TSPAN18 TSPAN2 TTC31 TTC39C TUBA1A TUBB6 TWF2 TXK TXNIP UBA7 UBE2D1 UBE2D3 UBE2F UBE3C UBL7 UBTD2 UBXN4 UGGT1 UHMK1 ULK3 UMODL1 UQCC1 UQCC5 UQCRQ USP1 USP50 USP8 VAMP3 VCPIP1 VPS28 VPS33A VPS37B VPS45 VPS52 VPS9D1 VSIR VTI1B VWDE WDR53 WDR82 WDR97 WLS WNT3 WNT6 WNT9B WWP2 XKR6 XPNPEP3 YEATS4 YIF1B YIPF2 YIPF4 ZC3H11B ZC3H4 ZCCHC17 ZCCHC4 ZDHHC23 ZDHHC24 ZFP36L1 ZFPM1 ZFYVE28 ZMAT5 ZMIZ2 ZNF276 ZNF302 ZNF322 ZNF365 ZNF385D ZNF486 ZNF517 ZNF618 ZNF623 ZNF641 ZNF664 ZNF681 ZNF683 ZNF687 ZNF708 ZNF770 ZNF790 ZNF805 ZNF808 ZNF99 ZNHIT2 ZRANB1 ZRANB3 ZYX
Column: Table_3.xls-eQTLs_results-Unnamed_13
Caption: rs547116051, rs547181612, rs5834501, rs62262139, rs6557013, rs7510312, and rs9930333. More detailed information is provided in **Supplementary Table 3**  Click here for additional data file

Paper: PMC6753977
